Paper: PMC11829002
Source: Rummagene, which extracts columns of genes from supplementary tables. Genes are given as human symbols even where the study used another organism, and not in the table's order.

Column: 41467_2025_56299_MOESM6_ESM.xlsx-Sheet1-ID3
Genes (59): TRIB3 ANXA1 ZNF292 ADGRG1 FABP5 CAV1 SNAI2 GSN PRC1 ATP2B1 MSMO1 CYB5R1 ALDH1A3 MYL9 RAB27B ME1 ASNS PEBP1 SIGLEC15 ZYX DHFR AKR1C3 MMP2 INSIG1 NR2F2 TMSB4X CTSB SLC5A3 LRP10 ATP6V1A S100A13 GLA ASPH TIMP2 RCC1 FUT8 ARL4C NEFL FN1 ITPR1 SERPINB2 ATP1B1 TSPO C12orf75 NUAK1 HTRA1 MOCOS TGFBI HSPA1A TTLL12 HMGB2 DNM1 MARCKSL1 TGFB1I1 TMEM14A CAMK2N1 BSG SLC6A6 SERPINH1

Column: 41467_2025_56299_MOESM6_ESM.xlsx-Sheet1-SEMA4B
Genes (59): RO60 SERPINB8 GPAT3 PGD CDKN1A CDCA8 CTSA OGT PABPC4 OBSL1 RUNX2 IRS2 RDH11 LGALS3 LGALS3BP PDXK TGM2 UPP1 FSCN1 GARS1 SND1 ANXA5 MIS18A UBE2C CD81 RBM3 DEAF1 PTPRK TMED3 NFIX RFLNB IL10RB HMGA1 SELENOH PLEKHA2 QSOX1 ACAT2 EIF5 CEP55 FHL2 CAV2 CDC42EP1 ANXA7 FOXO3 ARHGEF40 PSME2 CALD1 LOXL3 PDLIM2 NOTCH2 FHL1 AGTRAP H1-2 PODXL DDR1 CAPNS1 FXYD5 METRN DNER

Column: 41467_2025_56299_MOESM6_ESM.xlsx-Sheet1-STAT3
Genes (59): LTBP3 DYNC1LI1 CREBRF LLGL1 ANXA3 TRPV2 AKR1C1 SNAP47 PHF19 PBK SOX9 PLK2 ANTXR1 VPS51 EFNB2 IFITM3 TMPO ATP6AP2 NSMF PRKCA PRDX4 IFITM2 GNG12 SELENOK F3 GFPT2 CEMIP CNN2 UBALD2 TMED2 BHLHE40 EPHX1 SAP30 IAH1 PRR11 GLIPR1 BDNF CYB561A3 ATP6V1H RELL1 ARHGDIB SERINC2 ATP6V1E1 CSF1 JAK1 RRAGD STEAP3 SMTN HLA-B ASAP1 KIF23 KLF6 TTK C8orf82 MCAM NAV3 CSRP2 NFIB AOX1

Column: 41467_2025_56299_MOESM6_ESM.xlsx-Sheet1-DDIT3
Genes (59): EIF1AX COXFA4L3 CYB5R3 ATF4 HSPA9 HPCAL1 WNK1 NEU1 RAI14 ANLN FAM234A NUSAP1 TMX1 DPP7 TADA2B HMGA2 LPP LAMTOR4 ZFPM1 ACSL3 HDAC9 MKNK2 COL4A2 NCDN PLAU FAM171A1 OXCT1 BBX BASP1 ABL2 TNC PLXNB2 IRF2BP2 ETNK1 SLC6A8 MT2A TAPBP FAM171B DLG5 KRT80 ARHGAP29 FLOT1 CUEDC2 HLA-A PNRC1 TJP2 CRELD2 ECM1 MTHFD2 GSTO1 TUBA1A SCARF2 PIK3CB SEPTIN9 CCND1 IL6ST PLPP1 AKAP13 VASP

Column: 41467_2025_56299_MOESM6_ESM.xlsx-Sheet1-EPB41L3
Genes (59): DPY19L1 GATA2 ABHD5 CLSTN1 HLA-E DNASE1L1 GTF2H1 SCARB2 GPR137B OLFML3 LRIG1 CLU FAT1 SS18 PRAG1 DHRS3 TM4SF1 WLS KNSTRN ID2 ITGA5 SCARA3 AK1 SMYD5 MAP1B AIG1 PEA15 ZMIZ1 BACE1 NDUFB1 DDOST PRKAG2 NEK2 ZBTB20 EIF4EBP1 CSK FAM167A NDUFS6 HCCS GXYLT2 SEC16A PSAT1 NCS1 PRDX1 AFF3 CDH2 MFSD1 FLNB RCN1 MYO6 INO80C TNIK MED13L CAPG DTX3L IPO4 CDK2AP2 LY6E RHOC

Column: 41467_2025_56299_MOESM6_ESM.xlsx-Sheet1-GSTM1
Genes (24): PCLAF GGCT PCNX3 CYCS PEG10 KIAA1671 UVRAG IFI16 ME2 ATP6V0D2 CTSD HMGB1 SDF2L1 TMEM18 RIN1 MMP14 AGRN DIPK2A MT1X ACTR2 BTBD2 CCN2 AAK1 GRN

Column: 41467_2025_56299_MOESM9_ESM.xlsx-Figure_8a-genes
Genes (325): TGM2 ATP6V1H AAK1 ETNK1 ACSL3 HMGB1 MOCOS ATP1B1 ZNF292 HLA-E PLXNB2 SNAP47 PRKAG2 GLIPR1 PTPRK NSMF HMGA1 GPAT3 LRP10 PLEKHA2 CAV2 MKNK2 RHOC BACE1 TUBA1A PCNX3 RCN1 ATP6V0D2 NUAK1 CDK2AP2 EPB41L3 AKR1C1 OBSL1 CAPG ZMIZ1 CYB5R3 PRDX1 CUEDC2 NOTCH2 NDUFS6 AGTRAP ASNS MT1X NAV3 KNSTRN HMGB2 ID3 TGFB1I1 CSF1 EFNB2 SELENOK RFLNB PSAT1 AGRN SMYD5 SLC5A3 EIF1AX ARHGDIB PRKCA ARHGEF40 COL4A2 RUNX2 TSPO ACTR2 PDXK CCN2 AK1 NCDN ANLN IRF2BP2 VASP FN1 DIPK2A ZYX SERPINH1 PRAG1 DHRS3 GSTO1 IFI16 SEC16A C8orf82 ZBTB20 EIF5 OLFML3 PLPP1 TJP2 FAM171A1 WNK1 MMP2 SLC6A8 QSOX1 SERPINB8 FXYD5 FAM167A FLOT1 MTHFD2 TTK METRN PIK3CB IFITM3 IPO4 BHLHE40 DDOST PODXL GGCT NR2F2 PDLIM2 PSME2 RBM3 INO80C TADA2B SLC6A6 GNG12 TAPBP RO60 HPCAL1 LGALS3BP TNIK NDUFB1 CDKN1A CALD1 ASAP1 ALDH1A3 PRC1 ANXA7 KIAA1671 ACAT2 SIGLEC15 LTBP3 PCLAF AKR1C3 NEFL OGT ABL2 UPP1 ARL4C LRIG1 CEP55 LY6E DPP7 BTBD2 COXFA4L3 TMSB4X FOXO3 ATF4 TNC LOXL3 SELENOH NUSAP1 RCC1 UBE2C DHFR CAPNS1 LPP VPS51 HCCS TMPO TGFBI GRN NEK2 PRDX4 SERINC2 RAB27B PBK TMEM14A SMTN DLG5 ZFPM1 ATP6AP2 NEU1 SND1 FAM234A TIMP2 MSMO1 ANXA5 MCAM UBALD2 FUT8 LLGL1 UVRAG OXCT1 GFPT2 CYCS RIN1 MARCKSL1 PGD F3 RELL1 AFF3 PRR11 STAT3 H1-2 INSIG1 NCS1 SS18 SCARF2 IL6ST MYO6 ARHGAP29 TMX1 DNER DDIT3 EPHX1 CTSD CAV1 TM4SF1 CTSA GXYLT2 HSPA1A EIF4EBP1 CYB561A3 HLA-A ATP6V1E1 IRS2 GSTM1 ASPH MIS18A TMED3 HMGA2 ATP2B1 SCARA3 CDH2 GATA2 PABPC4 TRPV2 CLU GLA SOX9 KIF23 HSPA9 SNAI2 BDNF CNN2 ME2 AKAP13 LAMTOR4 PEA15 DYNC1LI1 SCARB2 PLAU DDR1 CCND1 ANXA1 SEMA4B ANTXR1 TRIB3 FAM171B TTLL12 SAP30 CD81 JAK1 IFITM2 CLSTN1 ATP6V1A AOX1 SDF2L1 MFSD1 GARS1 MT2A LGALS3 ABHD5 PEG10 RRAGD CDC42EP1 ITPR1 S100A13 C12orf75 SERPINB2 FHL1 IAH1 CREBRF BASP1 CEMIP ANXA3 PNRC1 GTF2H1 RAI14 DPY19L1 GPR137B WLS ITGA5 FAT1 GSN KRT80 DNASE1L1 SEPTIN9 HTRA1 MED13L MMP14 HDAC9 DTX3L CTSB KLF6 NFIX MAP1B ID2 DEAF1 CAMK2N1 CDCA8 FABP5 TMED2 BSG NFIB FSCN1 FHL2 ME1 PLK2 IL10RB PEBP1 TMEM18 BBX CRELD2 DNM1 MYL9 CSRP2 RDH11 CYB5R1 CSK AIG1 ADGRG1 FLNB PHF19 STEAP3 ECM1 HLA-B

Column: 41467_2025_56299_MOESM9_ESM.xlsx-Figure_8c-gene_name
Genes (420): ISG20 FH FBXO9 HTRA1 VOPP1 LY96 HPDL HLA-E PSME2 DNAJA4 MYH9 GSDMD TMSB10 ERBB3 HLA-DMB SNRPB PNRC1 ATP5PF RABAC1 MPEG1 ID1 ATP5PO ATP6V0E2 MRPL44 ZFP36 NFKBIA CST3 ROPN1B SERPINA1 PI16 COA6 CD68 UQCRH FDX2 GADD45B PECAM1 PLEKHO1 NDUFC1 ZFP36L2 HSPG2 PRDM7 IRF1 CDK2 MT-ND1 METRN HLA-DQB1 TPM4 LST1 C3 TM7SF3 IGFBP4 AHNAK TYROBP FAM162A JUNB IFIT3 MT-ATP6 KCNJ13 CSF1 COL1A1 FOS HCST THBS2 TMEM14B TYR CTSS SCO2 UQCRB PLEC CSPG4 FERMT3 EZR LGALS9 HLA-B B4GALT1 PSMB1 IRF7 HLA-C PARP14 GBP1 SPHK1 MT-ND5 C1QB ABCC5 MT-CO1 PLAAT4 TUBB2B WARS1 IFI35 PTPRC IFI30 CTSC PPP1R18 COX7C LYZ HLA-DQA1 LAP3 SYNGR2 LOXL1 CRTAC1 COX20 FCGRT KGD4 TGFBI ECM1 APOL2 MTLN LGI3 GRN LCP1 TAP1 TMEM119 IGFBP5 HLA-A ISLR C1S MBTPS2 ISG15 TNFAIP2 AXL WIPF1 HLA-DRA ITGB2 FGL2 DIO2 EIF4A1 SLC71A2 LYSET ACTB CALHM6 RASSF4 CXCL10 CALR APOD CCDC80 FXYD5 PCOLCE HRK IFITM3 OAS2 MSN CCN2 FN1 COXFA4 IFITM1 PLEKHH1 HLA-F ADGRG1 ADAMTS2 LGALS3 LTAP1 CTSB B2M C1QA STAT2 CNN2 MYADM EFHD1 C11orf96 CCN1 NES PFN1 ATP5MC3 FBN1 CRIP2 CAVIN1 CYBB SERPING1 SHISA5 MT-CYB A2M TMEM176B NUB1 AIF1 CD74 PTGR1 TRIM22 LSP1 RRBP1 SELENOM HAPLN3 SP100 VCP IL10RA CTSK HSP90B1 TMTC1 CYBA PSME1 IRF9 CMC2 MFGE8 MT-CO3 DEPP1 LAPTM5 DCN ZCRB1 CHCHD10 CRIP1 RUNX1 SPI1 RNASE1 TRPM1 HTRA3 TTC8 EDF1 MX1 CKS1B MREG UBC GPR143 H2AZ1 FCER1G TRAFD1 TAP2 PLAU RXYLT1 TIMP2 VAMP8 NNMT SFRP2 IFI44L GBP2 POSTN FCGR3A HERC6 PDIA3 EMILIN1 AHCYL2 COL3A1 MMP9 PHLDB1 COL1A2 MT-ND4 MBP EDNRB SLC45A2 TYMP STAB1 MET OSBPL1A MT-ND2 PLXNC1 CSTB LRP1 NEU1 SERPINH1 MT-ND4L NFKBIE NLRC5 IFI6 IFI27 ESRP1 ARHGDIB TAPBP DPYSL2 KRTAP19-1 BIRC7 STAT1 QPCT APOC1 KLF4 SOD2 PLXND1 TNC LGMN UBE2L6 ZYX CRISPLD2 COL16A1 CCL19 C1R VCAN OXCT1 CTSH CLIC1 CFH ABCB5 VWF COL5A1 HLA-DMA CD14 CENPN CD163 LAPTM4B COX7B COX6C COMP VGF VAMP5 HLA-DPB1 COL6A2 PDGFRB AKAP6 CCL5 PPP2R5E CXCL12 CCL2 TIMP1 FSTL1 COL4A1 CORO1A PRDX1 PIGP FBLN2 SERPINA3 CD81 MMP1 PSMB8 CXCL14 APOL3 PARP9 C1QC IGFBP7 IER3 TNFSF13 CXCL9 TSPAN10 SRGN LIMD2 RPS26 ICAM1 TK2 MS4A6A NDUFB1 PARP12 COL6A1 CTDSP2 AQP1 VANGL1 LY6E FBLN1 MLANA TXNIP CDH1 DUSP1 SULF1 COL15A1 TBC1D7 XAF1 CLU TUBB4A SDHB EIF3E BST2 PHLDA3 COTL1 GDF15 PSCA IER2 TAGLN2 IRF2BP2 MT-ND3 ATOX1 CEBPD NUPR1 UBA7 ANXA1 NCOR2 TAGLN COL12A1 SEC11C FSCN1 THY1 LILRB4 HCLS1 MAP3K13 SEMA3B MYO9B MYO1C MAGED2 CSF1R PSMB9 MARCKS VCAM1 ENG ACTN1 DCT TMSB4X GNAI2 SPARC MT-ATP8 P4HB LGI4 MYL6 SLC25A5 MMP2 SLC15A3 PRSS23 LAMB2 IL32 COL5A2 HLA-DPA1 STRADB IFI44 MMP11 APOL6 TIMP3 AEBP1 LUM CAPG NOAZFP IL4I1 CD52 MMP3 ARHGAP5 APOL1 HLA-DRB1 SDCBP FLNA CHCHD6 S100A11 NFKB2 GMFG MT-CO2 MYL9 BGN BTN3A1 COL6A3 FYB1
